Source: Rummagene, which extracts columns of genes from supplementary tables. Genes are given as human symbols even where the study used another organism, and not in the table's order.

Genes (6): GAPDH NFE2L2 NQO1 PLAT PLAU SERPINE1
Column: ijms-22-00739.nxml--Gene_Name_Protein_Name

Paper: PMC7828481
